Paper: PMC4254193
Gene lists read by software from the paper's tables and supplementary files (Rummagene). Names were converted to human gene symbols, whatever the organism studied; row order is not kept.

Column: 12864_2014_6698_MOESM7_ESM.xls-Sheet0-Unnamed_2
Caption: were identified to be the potential targets for the stably expressed miRNAs (Additional files **7**)  Additional file 7: Non-differentially expressed miRNAs between secretory- and maturation-stage tooth development and their predicted target that are up-regulated during maturation-stage (relative to secretory-stage). (XLS 509 KB)
Genes (820): A2M, ABCB10, ABCC9, ABCG5, ABLIM3, ACAA1, ACBD5, ACIN1, ACO2, ACOT7, ACSBG1, ACSL3, ACSS1, ACSS2, ACVRL1, ADA, ADAM15, ADAP2, ADIPOR2, ADM2, ADORA2B, AEBP1, AGL, AGTR1, AGTRAP, AIF1, AK2, AK4, AKIP1, AKR1B10, ALDH5A1, ALDOA, ALDOC, AMACR, AMPD3, ANGPTL4, ANKRD22, ANO10, ANPEP, ANXA1, AOC1, AOC3, AP1B1, AP2A2, APBB1IP, APLP2, AQP1, ARG1, ARHGAP18, ARHGAP22, ARHGAP24, ARHGAP9, ARHGEF19, ARHGEF5, ARL4D, ARMC5, ARPC1B, ARPP19, ARTN, ASCL2, ASCL3, ASPG, ATF3, ATL2, ATOSB, ATP1A1, ATP1B2, ATP1B3, ATP2A2, ATP6AP2, ATP6V0A1, ATP6V0D2, ATP6V1A, ATP6V1B2, ATP6V1C1, ATP6V1E1, ATP6V1H, AUH, AVPI1, AZIN1, B3GNT8, B4GALNT3, B4GALT6, BAALC, BATF, BCAP29, BCKDHA, BCKDHB, BCL2A1, BCL2L1, BCL2L14, BCL6, BCL7C, BCR, BFSP1, BGN, BHLHE22, BHLHE40, BIRC3, BLVRB, BMP1, BMX, BNIP1, BOC, BSPRY, C1QA, C1QC, C1R, C2, C21orf91, C2CD4B, C6, C7, CA13, CA2, CA5B, CA6, CABLES1, CAMK1, CAMK1D, CAPG, CAPSL, CBR3, CBX7, CCDC3, CCDC80, CCK, CCL19, CCN1, CCN5, CCNYL1, CCR1, CCR5, CD14, CD300C, CD302, CD53, CD68, CD7, CD74, CD82, CDC37L1, CDC42EP1, CDH13, CDH17, CDH3, CDK14, CDKN2B, CELF5, CFB, CFD, CFH, CFTR, CH25H, CHCHD10, CHD7, CHP1, CIAPIN1, CIB1, CIB2, CIC, CILP, CITED2, CITED4, CLCA2, CLCNKA, CLCNKB, CLDN1, CLDN10, CLDN4, CLDN5, CLEC10A, CLEC7A, CLIC4, CLN8, CLTA, CNNM2, COBLL1, COL12A1, COL13A1, COL18A1, COL5A3, COL8A1, COLQ, COQ9, CORO1A, CORO1B, COTL1, CP, CPPED1, CPXM1, CPXM2, CREM, CRIM1, CRYL1, CS, CSDC2, CSF1, CSN3, CSPG4, CSRP1, CST7, CTHRC1, CTSK, CTSS, CTSW, CUL5, CX3CL1, CXADR, CXCL16, CXXC5, CYP1B1, CYP27A1, CYREN, DBX2, DCLK2, DCSTAMP, DCTN3, DENND1C, DENND2B, DEPP1, DERL3, DES, DHH, DLK1, DNAI7, DNAJA4, DNAJC5B, DNASE1L1, DNASE2B, DOK3, DOP1B, DSG2, DSP, DUOX1, DUSP1, ECE1, EFHD2, EGFR, EGR1, EGR2, EHD3, EHD4, EIF4E3, ELOVL7, EMB, ENO1, ENO2, ENPP1, ENPP3, ENTPD2, ENTPD4, ENTREP1, EPAS1, EPS8L2, ERF, ERRFI1, ESM1, EVA1C, EXOSC5, EZH1, F11R, FADS1, FADS2, FAM110A, FAM110C, FAP, FAT3, FCER1G, FCGR1A, FCN1, FDFT1, FDX1, FDXR, FERMT3, FEZ1, FGF7, FGFR3, FGFRL1, FHDC1, FLOT2, FMOD, FN1, FNTA, FOS, FOXO1, FRMD7, FRMPD1, FRRS1, FST, FTL, FUCA2, FXYD5, FZD1, G6PC3, GAB1, GAD1, GADD45A, GADD45B, GADD45G, GALC, GALM, GALNT10, GAS7, GBE1, GCH1, GDA, GDPD2, GFRA3, GHITM, GJA4, GJA5, GLOD5, GLS2, GMNN, GNA15, GOT1, GPHA2, GPLD1, GPR155, GPR176, GPR88, GPRIN3, GPSM3, GPX2, GRPEL2, GSAP, GSR, GSTP1, GUCY1B1, GUF1, GZMB, H2BC15, HADH, HAO2, HDC, HEATR5A, HEPACAM, HIF1A, HIGD1B, HLA-A, HLA-DQA1, HLA-DRA, HLA-DRB5, HLA-E, HMOX1, HOPX, HPRT1, HSD11B1, HSD17B7, HSD3B7, HSPA4L, HSPB8, HTATIP2, HTRA1, HTRA3, HUS1, IBSP, IDI1, IER2, IER3, IFI16, IFT57, IGF1R, IGF2BP3, IGFBP2, IGFBP3, IL10RB, IL17RA, IL17RE, IL18, IL1B, IL21R, IL33, IL33R, IL6R, INAVA, INHBA, INPP5D, IP6K2, ISL1, ITGAX, ITPR2, ITPRID2, JAK3, JUNB, KANK1, KAZN, KCND3, KCNH2, KCNK1, KCNN4, KCNS3, KCTD19, KIAA0513, KIAA1755, KIDINS220, KIF21A, KLC1, KLF5, KLF9, KLHL24, KLK4, KPNA3, KRT12, KRT19, KRT27, KRT8, LAD1, LAMA5, LAMB2, LAMP1, LAPTM5, LBP, LCN2, LCP1, LCP2, LGALS3BP, LGALS8, LGI4, LGMN, LNX1, LOXL1, LPCAT1, LRAT, LRBA, LRP10, LRP3, LTBP2, LURAP1L, LYPD3, LZTS1, MAB21L3, MAFK, MAL, MAN1A1, MAP3K5, MAP4, MAP4K1, MAPK6, MAPKAPK2, MATN4, MBNL1, MBOAT2, MCOLN1, MCRIP2, MCUR1, MEDAG, MEFV, MEGF6, MEIS3, MEPE, MFAP5, MFSD2A, MID1IP1, MME, MMP12, MMP13, MMP14, MMP19, MMP9, MPPED2, MPV17L2, MRM3, MRPS26, MS4A12, MS4A6A, MS4A7, MTFMT, MTSS1, MTURN, MUL1, MVP, MYD88, MYO1D, MYO1E, MYO5B, MYO6, MYO7A, NABP1, NASP, NBEAL2, NCKAP1L, NDRG2, NDUFB2, NETO2, NEU1, NEU3, NFE2L2, NFIL3, NGEF, NGRN, NHERF1, NHSL3, NIBAN2, NKAIN1, NKG7, NOCT, NOS3, NPC2, NPL, NQO1, NQO2, NR1H3, NR2F6, NRIP3, NUAK2, NUP210, NUPR1, NXF1, OR51E2, ORAI2, OSMR, OSTF1, OTULINL, OVOL2, P2RX2, P2RY2, P3H2, PAK1, PAQR4, PARD6G, PARM1, PARP3, PCOLCE, PDE7A, PDGFRB, PDZRN4, PFKP, PGAP6, PGK1, PHF20, PHLDA3, PIERCE1, PIGP, PIK3IP1, PINK1, PIR, PKP2, PKP4, PLA1A, PLA2G4A, PLA2G7, PLAT, PLAU, PLCB3, PLCG2, PLD4, PLEK, PLEKHA1, PLEKHA4, PLEKHA8, PLEKHB1, PLEKHB2, PLEKHG4, PLET1, PLSCR1, PMEPA1, PMM1, PMP22, PNPLA2, PNPT1, PODNL1, POLA2, POMGNT1, PON2, PPM1L, PPP1R14C, PPP2R3A, PRKAG2, PRKCH, PROCR, PROM1, PROS1, PRR5L, PRRG2, PRRX1, PRSS23, PTAFR, PTGIS, PTGR1, PTGS2, PTK2B, PTP4A1, PTP4A3, PTPN1, PTPN13, PTPN18, PTPN7, PTPRB, PTPRC, PTPRN, PTPRR, PTPRU, PYROXD2, QPCT, QPRT, RAB21, RAB3IL1, RAC2, RAD18, RALB, RANGAP1, RARRES1, RARRES2, RASD1, RELL1, RELN, RFTN1, RFX8, RGL1, RGS12, RGS2, RGS5, RGS9, RHBDL2, RHOG, RHPN1, RMDN2, RNF125, RNF144A, RNF217, RNH1, RRAS2, RUNX1, RYR1, RYR3, S100A4, S100A8, S100B, S100G, SAMD5, SAMHD1, SBNO2, SCARF1, SCG3, SCN7A, SCNN1A, SCUBE1, SDC3, SDC4, SEC14L1, SEL1L3, SEMA4A, SEMA7A, SERINC2, SERPINA11, SERPINA3, SERPINB1, SERPINB8, SERPINE2, SERPING1, SESN1, SESN3, SFI1, SFN, SGCA, SGCG, SGK1, SH2D4A, SH3BP5, SH3RF2, SIPA1L2, SIRT4, SKAP2, SLAIN1, SLAMF9, SLC11A2, SLC16A11, SLC16A3, SLC16A6, SLC18B1, SLC1A1, SLC1A3, SLC22A5, SLC23A2, SLC25A15, SLC25A35, SLC26A1, SLC26A6, SLC26A7, SLC2A5, SLC2A8, SLC34A2, SLC35E4, SLC35H1, SLC36A1, SLC37A2, SLC38A1, SLC39A2, SLC43A3, SLC4A2, SLC4A4, SLC6A14, SLC6A6, SLC6A8, SLC6A9, SLC8B1, SLCO2B1, SLCO3A1, SLIT2, SLITRK5, SLITRK6, SNAI1, SNAP25, SNAP91, SNCG, SNRNP70, SOAT1, SOCS5, SOCS7, SOD1, SOD2, SOD3, SORCS2, SORD, SORL1, SPARCL1, SPHK1, SPINK8, SPP1, SPTBN2, SQSTM1, ST3GAL6, STARD4, STAT3, STIM1, STIM2, STOM, STS, SULF2, SUMF1, SYF2, SYNGR1, SYNJ1, SYNM, TACR1, TAFA5, TAGLN2, TBC1D30, TBC1D4, TBXAS1, TCN2, TEC, TENT5B, TFRC, TGFA, TGFB1, TGFBI, THBD, THRB, THY1, TIFA, TIMP3, TIPE3, TLN2, TM4SF1, TM7SF2, TMBIM1, TMEM117, TMEM132A, TMEM140, TMEM158, TMEM160, TMEM176B, TMEM178A, TMEM220, TMEM243, TMEM245, TMEM45B, TMOD1, TNFRSF12A, TNFRSF1A, TNFSF11, TNFSF13, TNK2, TOM1, TP53I11, TP53INP1, TRAK1, TRIM29, TRIM47, TRIO, TRPM6, TSPAN4, TTC9, UBE2L6, UBTD1, UGCG, ULK1, UNC5C, UNC93B1, UPP1, USP2, VAV3, VCAM1, VEGFA, VMP1, VPS37B, VRK2, VRK3, VWF, WDR72, WDR91, WFDC1, WNK1, WNK4, WNT10B, WNT2, WNT5A, XDH, XPR1, YIF1B, ZBP1, ZC3H8, ZDHHC13, ZFAND2A, ZNF705A, ZNRF2, ZSWIM6

Column: 12864_2014_6698_MOESM8_ESM.xls-Sheet0-Unnamed_2
Caption: expressed miRNAs with the list of differentially expressed mRNAs (maturation- relative to secretory-stage). Approximately **8**  Additional file 8: Non-differentially expressed miRNAs between secretory- and maturation-stage tooth development and their predicted target that are down-regulated during maturation-stage (relative to secretory-stage). (XLS 354 KB)
Genes (513): ABCC3, ABCD2, ABHD17B, ABHD6, ACAD8, ACAD9, ACAT2, ACP3, ACP4, ADGB, ADGRB1, ADGRB2, ADIPOQ, AGR2, AKAP12, AKAP8, ALCAM, ALDH18A1, ALDH1A1, ALG2, ALMS1, ANGPT1, ANK2, ANKRD37, ANKS6, ANO1, ARAP2, ARFIP2, ARHGAP29, ARHGAP9, ARHGEF2, ARL3, ARMCX2, ARMH4, ASPH, ATP10D, ATP2B1, ATP2B3, AXIN2, B3GNT7, BAG2, BAIAP2, BAMBI, BCCIP, BCL11B, BEST3, BEX1, BLTP2, BMP2, BRSK1, BTG1, BTG2, C11orf96, C8orf58, C9orf85, CABIN1, CABP1, CACFD1, CACNA1D, CACNA1G, CACNB2, CACNB3, CADM1, CADPS2, CALML5, CALN1, CAPN6, CARMIL1, CAV1, CAV2, CC2D1B, CCDC106, CCDC88A, CCN4, CD1D, CD248, CD2AP, CDA, CDC42SE1, CDCA7, CDH1, CEACAM4, CELA3B, CELSR1, CELSR2, CEP70, CFAP58, CHMP4C, CHRM3, CHRNA10, CHST1, CHST10, CHST13, CHSY1, CKAP4, CKLF, CKS1B, CLIP2, CMTM6, CNKSR2, CNKSR3, COBL, COG6, COL11A2, COL14A1, COL23A1, COL9A2, COL9A3, CORO2A, CPM, CRABP1, CREB3L2, CRISPLD1, CRTAC1, CSNK1G3, CSPG5, CTNNA2, CTNND2, CXCL13, CYB5A, CYB5R2, CYP11A1, CYP26A1, DACT2, DCAF4, DCTD, DCTN1, DDOST, DDX21, DDX25, DEF6, DHCR24, DHTKD1, DLGAP1, DLGAP5, DLX5, DMPK, DNAAF5, DNM1, DOCK1, DOP1A, DPF1, DSG1, DSPP, DUOX2, DYNC1I1, DYNC2I1, EFNA4, EFNB3, EGFL6, EIF2AK3, ELMO1, ELOVL4, EML4, ENAM, ENHO, ENOPH1, ENOX2, ENPP2, ENTPD3, EPHA7, ERGIC3, ERP27, ERP29, ESRP2, ETS2, EVPL, EXO1, EXOC6, F2, F2R, FAM114A1, FAM180A, FAM20A, FAM20C, FAM3C, FANCL, FARP2, FERMT1, FETUB, FGF16, FHL1, FJX1, FKBP5, FXYD3, FXYD4, G0S2, GABBR2, GAL3ST4, GALE, GDAP2, GDPD5, GEMIN2, GFRA1, GGA2, GGCT, GJB6, GLDN, GLMN, GLRX, GMPPB, GMPR, GNAO1, GNG10, GNRH1, GOLGB1, GOLT1B, GP1BB, GPC3, GPR4, GPRASP1, GPRC5B, GRAMD1A, GRAMD2A, GRIK5, GSN, GSTM2, GXYLT2, HAPLN1, HDAC11, HDAC5, HESX1, HHIP, HM13, HMCN1, HMGCS2, HMMR, HSD11B2, ICA1, IFITM10, IGFBP6, IGFBPL1, IGSF9, INPP5J, IPMK, IQCJ-SCHIP1, ISOC1, ITGA10, ITPR1, JAG1, JAK2, JPT1, KCNG1, KCNK2, KCNQ5, KCTD9, KDELR3, KIF23, KIF26B, KIFAP3, KIFC3, KIT, KLF4, KLHL13, KLHL25, KLHL29, KLHL35, KNSTRN, KRT17, LAMA1, LAMB3, LAMC2, LARGE2, LARP4B, LGALSL, LGI2, LHFPL6, LHX6, LMNB1, LMNB2, LMO7, LPAR1, LRATD1, LRP8, LRRC34, LRRN3, LSAMP, LUC7L, LY6D, MAFB, MAN1A2, MAN2B1, MAOB, MAP2K6, MATN2, MBLAC1, MCM4, MFHAS1, MFNG, MMP20, MPI, MPP4, MPZL1, MPZL2, MTMR10, MYBPHL, MYCL, MYO19, N4BP3, NALCN, NCS1, NDN, NEDD4L, NELL1, NELL2, NGFR, NNAT, NOL10, NPHS1, NPM3, NPRL3, NT5E, NTF3, NTS, NUCLEOLIN, NXPH1, OLFM1, OLFML2A, OSGIN2, OSTC, OTOP2, P2RY1, P3H1, P4HA2, PACC1, PAK4, PAPLN, PAPSS2, PARVB, PCDH18, PCDH9, PCK2, PCSK6, PDE4A, PDE4B, PDIA5, PDIA6, PDPN, PENK, PGP, PHACTR3, PHF21A, PHLDB1, PHTF1, PIGH, PIK3AP1, PIK3C2A, PITX1, PLA2G5, PLEK2, PLEKHH1, PLK4, PLOD2, PLPP5, POF1B, PPA1, PPIC, PPID, PPP1R3C, PRDM6, PRICKLE1, PRKCZ, PRPS2, PRR16, PRRC1, PSTPIP1, PTCH1, PTGER3, PTPN3, PXYLP1, QDPR, RAB11FIP3, RAB27A, RAB33A, RAB34, RAB38, RAMP1, RAP1GAP, RAPH1, RARB, RASA1, RASD2, RASSF10, RASSF3, RBM26, RCBTB1, RCN2, RELT, RERG, RFLNB, RGS16, RHOB, RHPN2, RIOX2, RLIG1, RMND5B, RND3, RPL31, RTN4IP1, S1PR5, SACK1D, SACS, SAP18, SATB1, SATB2, SAXO6, SCFD2, SCN4B, SCNN1B, SCRN1, SCRN2, SCUBE3, SEC11C, SEC22B, SEC23A, SEC61A1, SEC61B, SFRP2, SFXN1, SGMS1, SH3BP4, SHTN1, SLC12A5, SLC17A6, SLC17A9, SLC19A2, SLC22A17, SLC22A7, SLC24A3, SLC25A17, SLC30A7, SLC35G2, SLC38A3, SLC4A9, SLC6A15, SLC7A5, SLC8A3, SLCO1A2, SLCO4A1, SLX9, SMC4, SMOX, SNRNP40, SNRPN, SNURF, SNX11, SNX25, SORBS2, SOSTDC1, SPATA20, SPECC1, SREK1, SRP68, SSR2, ST3GAL4, STMN1, SYTL1, TAC3, TACSTD2, TADA1, TAF1A, TANC1, TARS2, TBC1D1, TBCCD1, TCEA3, TDRD7, TENT5A, TENT5C, TESC, TGFB3, THSD7B, TIA1, TIAM1, TLL1, TMEFF1, TMEM108, TMEM11, TMEM132E, TMEM165, TMEM39A, TMTC1, TNFAIP8, TRIB1, TRIM45, TRIM59, TSPAN33, TUBA8, TUBB3, TUBB6, TWIST2, UBFD1, UCHL1, USP48, VANGL2, VIPR2, VKORC1L1, VSIG8, VWDE, WDR54, WNK2, WNT10A, WTIP, WWC1, XBP1, YTHDF1, ZBED4, ZBED5, ZDHHC2, ZFYVE21, ZNF385B, ZNF428, ZNF761

Column: 12864_2014_6698_MOESM14_ESM.xlsx-Additional_File_11-Unnamed_1; 12864_2014_6698_MOESM14_ESM.xlsx-工作表2-Unnamed_1
Caption: group of differentially expressed genes with and without involvement of miRNAs (Additional files 13, **14**)  Additional file 14: KEGG analysis of the 299 down-regulated transcripts (maturation relative to secretory) that are predicted to be regulated by the 39 up-regulated miRNAs (maturation relative to secretory). (XLSX 31 KB)
Genes (69): ALDH1A1, ARAP2, ATP2B1, ATP2B3, BAG2, BAIAP2, CACNA1D, CACNA1G, CACNB2, CACNB3, CAV2, CD2AP, CDH1, CHRNA10, CHSY1, CKAP4, COL11A2, CTNNA2, DCTD, DDOST, DHCR24, DOCK1, EIF2AK3, ELMO1, ENTPD3, F2, F2R, FGF16, GABBR2, GNAO1, HHIP, HMMR, INPP5J, ITGA10, KIT, LAMB3, LAMC2, LMO7, LPAR1, MAN1A2, MAP2K6, MPI, NEDD4L, NT5E, NTF3, P2RY1, P4HA2, PAK4, PAPSS2, PDE4A, PGP, PIGH, PIK3C2A, PLA2G5, PPID, PRPS2, PTCH1, PTGER3, RASA1, S1PR5, SEC23A, SEC61A1, SGMS1, SLC8A3, SSR2, STMN1, TCF7, TIAM1, VIPR2

Column: 12864_2014_6698_MOESM12_ESM.xlsx-Additional_File_9-Unnamed_1
Caption: the 330 up-regulated genes identified as potential targets for the 20 down-regulated miRNAs highlighted **12**  Additional file 12: Gene Ontology analysis of the 299 down-regulated transcripts (maturation relative to secretory) that are predicted to be regulated by the 39 up-regulated miRNAs (maturation relative to secretory). (XLSX 667 KB)
Genes (267): ABCD2, ABHD6, ACAD9, ACP3, ADIPOQ, AKAP12, AKAP8, ALCAM, ALDH1A1, ANGPT1, ANK2, ANKS6, ANO1, ANP32E, ARAP2, ARFIP2, ARHGEF2, ARL3, ARMCX2, ARMCX5-GPRASP2, ATP10D, ATP2B1, ATP2B3, B3GNT7, BAIAP2, BCCIP, BCL11B, BEST3, BRSK1, BTG1, BTG2, CABP1, CACFD1, CACNA1D, CACNA1G, CACNB2, CACNB3, CADM1, CADPS2, CALN1, CARMIL1, CAV2, CCDC88A, CCN4, CD1D, CD248, CD2AP, CDC42SE1, CDH1, CELSR2, CEP70, CHRNA10, CHST1, CHST10, CHSY1, CKAP4, CKLF, CLIP2, CMTM6, CNKSR2, COG6, COL11A2, CORO2A, CPM, CREB3L2, CSNK1G3, CSPG5, CTNNA2, CTNND2, CXCL13, CYB5A, DACT2, DCTD, DCTN1, DDOST, DHCR24, DHTKD1, DLGAP1, DOCK1, DPF1, DPF3, DSG1, EFNA4, EGFL6, EIF2AK3, ELMO1, ELOVL4, EML4, ENAM, ENOPH1, ENTPD3, EPHA7, ESRP2, EXOC6, F2, F2R, FAM114A1, FAM20C, FAM3C, FERMT1, FGF16, FHL1, FKBP5, GABBR2, GAL3ST4, GEMIN2, GFRA1, GGA2, GLDN, GLRX, GNAO1, GNG10, GOLGB1, GOLT1B, GPRASP1, GPRC5B, GRAMD2A, GXYLT2, HAPLN1, HDAC5, HHIP, HMCN1, HMMR, ICA1, INPP5J, IPMK, ISOC1, ITGA10, JAG1, KCNK2, KCNQ5, KCTD9, KDELR3, KIF23, KIFAP3, KIT, KLF4, KLHL13, KLHL25, LAMB3, LAMC2, LHFPL6, LHX6, LMNB1, LMNB2, LMO7, LPAR1, LRRN3, LSAMP, MAFB, MAN1A2, MAP2K6, MATN2, MPI, MPP4, MPZL1, MYO16, MYO19, NCS1, NEDD4L, NELL2, NGFR, NT5E, NTF3, NUCLEOLIN, OLFM1, OLFML2A, P2RY1, P3H1, P4HA2, PACC1, PAK4, PAPSS2, PCDH18, PCDH9, PCSK6, PDE4A, PDIA5, PDPN, PHF21A, PID1, PIGH, PIK3C2A, PITX1, PLA2G5, PLPP5, PPID, PRDM6, PRICKLE1, PRPS2, PRRC1, PTCH1, PTGER3, PTPN3, RAB27A, RAB34, RAB38, RAP1GAP, RAPH1, RASA1, RASD2, RASSF3, RCBTB1, RCN2, RELT, RERG, RFLNB, RHOB, RHPN2, RPL31, RTN4IP1, S1PR5, SACS, SATB1, SATB2, SCN4B, SCRN1, SEC23A, SEC61A1, SETDB2, SFRP2, SFXN1, SGMS1, SH3BP4, SHTN1, SLC12A5, SLC17A6, SLC19A2, SLC24A3, SLC30A7, SLC35G2, SLC6A15, SLC7A5, SLC8A3, SMC4, SNX25, SOSTDC1, SREK1, SSR2, STMN1, TACSTD2, TBC1D1, TCF7, TDRD7, TIA1, TIAM1, TLL1, TMEFF1, TMEM132E, TMEM39A, TMTC1, TNFAIP8, TRIB1, TRIM59, TSPAN33, TUBB6, TWIST2, UCHL1, USP48, VANGL2, VIPR2, VKORC1L1, VSIG8, WWC1, ZBED4, ZDHHC2, ZFYVE21

Column: 12864_2014_6698_MOESM13_ESM.xlsx-Additional_File_10-Unnamed_1
Caption: each group of differentially expressed genes with and without involvement of miRNAs (Additional files **13**)  Additional file 13: KEGG analysis of the 330 up-regulated transcripts (maturation relative to secretory) that are predicted to be regulated by the 20 down-regulated miRNAs (maturation relative to secretory). (XLSX 68 KB)
Genes (101): ABLIM3, ACO2, ACSL3, ADIPOR2, AGL, AGTR1, AK4, AMPD3, AQP1, ATP1B2, ATP1B3, ATP2A2, ATP6V0A1, ATP6V1C1, ATP6V1E1, AUH, CCL19, CCR1, CD68, CD7, CDKN2B, CFTR, CHP1, CLEC7A, CRYL1, CSF1, CTSS, CX3CL1, EHD3, EHD4, ENPP3, EPAS1, FCGR1A, FGF7, FN1, FOS, FOXO1, FZD1, GAB1, GAD1, GALNT10, GBE1, GCH1, GDA, HIF1A, HSD11B1, IBSP, IDI1, IGF1R, IL17RA, IL1B, IL6R, INHBA, ITPR2, KCNN4, LAMP1, LAP3, MAN1A1, MAP4K1, MME, MYD88, NOS3, PAK1, PARD6G, PDE7A, PDGFRB, PGK1, PLCB3, PON2, PON3, PRKAG2, PTAFR, PTPRR, QPRT, RALB, RELN, RUNX1, RYR3, SDC3, SEMA7A, SLC11A2, SLC1A1, SLC26A7, SLC36A1, SLC4A4, SORD, ST3GAL6, STAT3, SYNJ1, TFRC, TLN2, TM7SF2, TNFRSF1A, TNFSF11, TNFSF13, UNC5C, VAV3, VEGFA, VPS37B, VWF, WNT5A

Column: 12864_2014_6698_MOESM5_ESM.xlsx-Additional_File_5-Unnamed_2
Caption: gene targets of differentially expressed miRNAs with our microarray-based measurements of mRNA levels. Approximately **5**  Additional file 5: Up-regualted miRNAs at maturation-stage tooth development relative secretory-stage and their predicted gene targets expressed in opposite direction. (XLSX 20 KB)
Genes (298): ABCD2, ABHD17B, ABHD6, ACAD9, ACP3, ADIPOQ, AKAP12, AKAP8, ALCAM, ALDH1A1, ANGPT1, ANK2, ANKS6, ANO1, ANP32E, ARAP2, ARFIP2, ARHGEF2, ARL3, ARMCX2, ATP10D, ATP2B1, ATP2B3, B3GNT7, BAG2, BAIAP2, BCCIP, BCL11B, BEST3, BRSK1, BTG1, BTG2, CABP1, CACFD1, CACNA1D, CACNA1G, CACNB2, CACNB3, CADM1, CADPS2, CALN1, CARMIL1, CAV2, CC2D1B, CCDC88A, CCN4, CD1D, CD248, CD2AP, CDC42SE1, CDH1, CELSR2, CEP70, CHRNA10, CHST1, CHST10, CHSY1, CKAP4, CKLF, CLIP2, CMTM6, CNKSR2, COG6, COL11A2, CORO2A, CPM, CREB3L2, CSNK1G3, CSPG5, CTNNA2, CTNND2, CXCL13, CYB5A, DACT2, DCTD, DCTN1, DDOST, DDX21, DHCR24, DHTKD1, DLGAP1, DOCK1, DPF1, DPF3, DSG1, EFNA4, EGFL6, EIF2AK3, ELMO1, ELOVL4, EML4, ENAM, ENOPH1, ENTPD3, EPHA7, ESRP2, EXOC6, F2, F2R, FAM114A1, FAM180A, FAM20C, FAM3C, FERMT1, FETUB, FGF16, FHL1, FJX1, FKBP5, GABBR2, GAL3ST4, GDAP2, GEMIN2, GFRA1, GGA2, GLDN, GLRX, GNAO1, GNG10, GOLGB1, GOLT1B, GPRASP1, GPRC5B, GRAMD2A, GXYLT2, HAPLN1, HDAC5, HHIP, HMCN1, HMMR, ICA1, INPP5J, IPMK, ISOC1, ITGA10, JAG1, JPT1, KCNK2, KCNQ5, KCTD9, KDELR3, KIF23, KIFAP3, KIT, KLF4, KLHL13, KLHL25, KLHL29, KNSTRN, LAMB3, LAMC2, LARP4B, LGALSL, LGI2, LHFPL6, LHX6, LMNB1, LMNB2, LMO7, LPAR1, LRATD1, LRRC34, LRRN3, LSAMP, MAFB, MAN1A2, MAP2K6, MATN2, MFHAS1, MPI, MPP4, MPZL1, MTMR10, MYCL, MYO16, MYO19, NCS1, NEDD4L, NELL2, NGFR, NT5E, NTF3, NUCLEOLIN, OLFM1, OLFML2A, P2RY1, P3H1, P4HA2, PACC1, PAK4, PAPSS2, PCDH18, PCDH9, PCSK6, PDE4A, PDIA5, PDPN, PGP, PHF21A, PHLDB1, PID1, PIGH, PIK3C2A, PITX1, PLA2G5, PLEKHH1, PLPP5, POF1B, PPID, PRDM6, PRICKLE1, PRPS2, PRR16, PRRC1, PTCH1, PTGER3, PTPN3, RAB27A, RAB34, RAB38, RAP1GAP, RAPH1, RASA1, RASD2, RASSF3, RCBTB1, RCN2, RELT, RERG, RFLNB, RHOB, RHPN2, RPL31, RTN4IP1, S1PR5, SACS, SATB1, SATB2, SCN4B, SCRN1, SEC23A, SEC61A1, SETDB2, SFRP2, SFXN1, SGMS1, SH3BP4, SHTN1, SLC12A5, SLC17A6, SLC19A2, SLC24A3, SLC30A7, SLC35G2, SLC6A15, SLC7A5, SLC8A3, SMC4, SNX25, SOSTDC1, SPECC1, SPRY1, SREK1, SSR2, STMN1, TACSTD2, TBC1D1, TCEA3, TCF7, TDRD7, TENT5A, TENT5C, TIA1, TIAM1, TLL1, TMEFF1, TMEM132E, TMEM39A, TMTC1, TNFAIP8, TRIB1, TRIM59, TSPAN33, TTC39A, TUBB6, TWIST2, UBFD1, UCHL1, USP48, VANGL2, VIPR2, VKORC1L1, VSIG8, WWC1, ZBED4, ZDHHC2, ZFYVE21, ZNF385B

Column: 12864_2014_Article_6698.nxml--Human_Gene_symbol
Caption: endosome membrane (18 genes) (Table 3); lysosome (14 genes) (Table 4); calcium ion binding (2**7**)  Genes enriched in the GO category “calcium ion transmembrane transporter activity” and their predicted miRNA regulatorsATP2B1ATP2B3CACFD1CACNA1DCACNA1GCACNB2CACNB3CHRNA10NCS1SLC24A3SLC8A3
Genes (11): ATP2B1, ATP2B3, CACFD1, CACNA1D, CACNA1G, CACNB2, CACNB3, CHRNA10, NCS1, SLC24A3, SLC8A3

Column: 12864_2014_6698_MOESM11_ESM.xlsx-Additional_File_8-Unnamed_1
Caption: as potential targets for the 20 down-regulated miRNAs highlighted 120 enriched categories (Additional file **11**)  Additional file 11: Gene Ontology analysis of the 330 up-regulated transcripts (maturation relative to secretory) that are predicted to be regulated by the 20 down-regulated miRNAs (maturation relative to secretory). (XLSX 987 KB)
Genes (310): ABI3BP, ABLIM3, ACO2, ACSL3, ACVRL1, ADIPOR2, ADM2, AGL, AGTR1, AK4, AKIP1, AMPD3, ANGPTL4, ANXA8L1, AQP1, ARHGAP24, ARL4D, ATF3, ATP1B2, ATP1B3, ATP2A2, ATP6V0A1, ATP6V1C1, ATP6V1E1, AUH, AZIN1, B4GALNT3, BCAP29, BCL6, BGN, BHLHE40, BMP1, C18orf54, CBX7, CCDC3, CCDC80, CCL19, CCNYL1, CCR1, CD68, CD7, CDC42EP1, CDH13, CDH17, CDK14, CDKN2B, CELF5, CFH, CFTR, CH25H, CHCHD10, CHD7, CHP1, CIB2, CIC, CILP, CITED2, CLDN1, CLDN10, CLEC7A, CNNM2, COL13A1, COQ9, COTL1, CREM, CRIM1, CRYL1, CSF1, CTSS, CUL5, CX3CL1, CXADR, CYREN, DENND1C, DENND2B, DOK3, DOP1B, DSG2, DUOX1, ECE1, EFHD2, EGR2, EHD3, EHD4, ELOVL7, EMB, ENPP3, ENTREP1, EPAS1, ESM1, FADS1, FAM110A, FAT3, FCER1G, FCGR1A, FCN1, FGF7, FGFRL1, FHDC1, FMOD, FN1, FOS, FOXO1, FRMD7, FUCA2, FXYD5, FZD1, GAB1, GAD1, GALNT10, GAS7, GBE1, GCH1, GDA, GJA5, GMNN, GPR155, GPR88, GSR, GUF1, HIF1A, HSD11B1, HSPB8, IBSP, IDI1, IFT57, IGF1R, IL17RA, IL1B, IL33R, IL6R, INHBA, INPP5D, IP6K2, ITPR2, KANK1, KAZN, KCNN4, KCNS3, KIAA0513, KLF5, KPNA3, KRT19, LAMP1, LAP3, LCN2, LCP1, LNX1, LRAT, LRRFIP1, LZTS1, MAN1A1, MAP4, MAP4K1, MAPK6, MBNL1, MEGF6, MEIS3, MEPE, MFAP5, MME, MMP14, MPPED2, MRM3, MS4A7, MTSS1, MYD88, NABP1, NFE2L2, NFIL3, NHERF1, NKAIN1, NOS3, NPL, OR51E2, ORAI2, P2RY2, PAK1, PARD6G, PARM1, PCSK1, PDE7A, PDGFRB, PGAP6, PGK1, PHF20, PHLDA3, PIK3IP1, PINK1, PLAT, PLAU, PLCB3, PLEK, PLEKHA8, PLEKHB1, PMEPA1, PODNL1, PON2, PON3, PRKAG2, PRRX1, PTAFR, PTP4A1, PTPN1, PTPN13, PTPN18, PTPRB, PTPRR, PTPRU, QPRT, RAB21, RALB, RANGAP1, RARRES1, RASD1, RELL1, RELN, RFTN1, RGL1, RGS5, RHBDL2, RHOG, RHPN1, RNF125, RNF144A, RUNX1, RYR3, SBNO2, SCG3, SCUBE1, SDC3, SEC14L1, SEL1L3, SEMA7A, SERINC2, SFI1, SH2D4A, SH3BGR, SIK1, SKAP2, SLC11A2, SLC16A6, SLC1A1, SLC22A5, SLC23A2, SLC24A4, SLC25A15, SLC26A1, SLC26A7, SLC34A2, SLC35H1, SLC36A1, SLC38A1, SLC43A3, SLC4A4, SLC6A14, SLC6A6, SLC6A8, SLCO3A1, SLITRK6, SNAI1, SNAP25, SNAP91, SOCS5, SOCS7, SOD2, SOD3, SORCS2, SORD, SPARCL1, ST3GAL6, STAT3, STIM2, STS, SULF2, SYNGR1, SYNJ1, SYNM, TAFA5, TBC1D30, TFRC, THRB, TIFA, TLN2, TM7SF2, TMBIM1, TMEM132A, TMEM178A, TMEM245, TMOD1, TNFRSF1A, TNFSF11, TNFSF13, TNK2, TP53INP1, TRAK1, TRIM29, TRIM47, UBE2L6, UNC5C, VAV3, VCAM1, VEGFA, VPS37B, VWF, WNT5A, XPR1, ZC3H8, ZDHHC13, ZNRF2

Column: 12864_2014_6698_MOESM6_ESM.xlsx-Additional_File_6-Unnamed_2
Caption: targets of differentially expressed miRNAs with our microarray-based measurements of mRNA levels. Approximately 5.8% (**6**)  Additional file 6: Down-regualted miRNAs at maturation-stage tooth development relative secretory-stage and their predicted gene targets expressed in opposite direction. (XLSX 21 KB)
Genes (326): ABI3BP, ABLIM3, ACO2, ACSL3, ACVRL1, ADIPOR2, ADM2, AGL, AGTR1, AK4, AKIP1, AMPD3, ANGPTL4, AOC1, AQP1, ARHGAP24, ARL4D, ATF3, ATP1B2, ATP1B3, ATP2A2, ATP6V0A1, ATP6V1C1, ATP6V1E1, AUH, AZIN1, B4GALNT3, BCAP29, BCL6, BGN, BHLHE40, BMP1, C18orf54, C21orf91, CBX7, CCDC3, CCDC80, CCL19, CCNYL1, CCR1, CD68, CD7, CDC42EP1, CDH13, CDH17, CDK14, CDKN2B, CELF5, CFH, CFTR, CH25H, CHCHD10, CHD7, CHP1, CIB2, CIC, CILP, CITED2, CLDN1, CLDN10, CLEC7A, CNNM2, COL13A1, COQ9, COTL1, CREM, CRIM1, CRYL1, CSF1, CTSS, CUL5, CX3CL1, CXADR, CYREN, DENND1C, DENND2B, DNAI7, DOK3, DOP1B, DSG2, DUOX1, ECE1, EFHD2, EGR2, EHD4, ELOVL7, EMB, ENPP3, ENTREP1, EPAS1, ESM1, EVA1C, EZH1, FADS1, FAM110A, FAT3, FCER1G, FCGR1A, FCN1, FGF7, FGFRL1, FHDC1, FMOD, FN1, FOS, FOXO1, FRMD7, FUCA2, FXYD5, FZD1, GAB1, GAD1, GALNT10, GAS7, GBE1, GCH1, GDA, GJA5, GMNN, GPR155, GPR88, GPRIN3, GSR, GUF1, HEATR5A, HIF1A, HSD11B1, HSPB8, IBSP, IDI1, IFT57, IGF1R, IL17RA, IL1B, IL33R, IL6R, INHBA, INPP5D, IP6K2, ITPR2, KANK1, KAZN, KCNN4, KCNS3, KIAA0513, KIAA1755, KPNA3, KRT19, LAMP1, LAP3, LCN2, LCP1, LNX1, LRAT, LRRFIP1, LURAP1L, LZTS1, MAN1A1, MAP4, MAP4K1, MAPK6, MBNL1, MCUR1, MEGF6, MEIS3, MEPE, MFAP5, MME, MMP14, MPPED2, MRM3, MS4A7, MTSS1, MTURN, MYD88, NABP1, NFE2L2, NFIL3, NHERF1, NHSL3, NKAIN1, NOS3, NPL, OR51E2, ORAI2, OTULINL, P2RY2, PAK1, PARD6G, PARM1, PCSK1, PDE7A, PDGFRB, PGAP6, PGK1, PHF20, PHLDA3, PIK3IP1, PINK1, PLAT, PLAU, PLCB3, PLEK, PLEKHA8, PLEKHB1, PMEPA1, PODNL1, PON2, PON3, PRKAG2, PRRX1, PTAFR, PTP4A1, PTPN1, PTPN13, PTPN18, PTPRB, PTPRR, PTPRU, QPRT, RAB21, RALB, RANGAP1, RARRES1, RASD1, RELL1, RELN, RFTN1, RGL1, RGS5, RHBDL2, RHOG, RHPN1, RMDN2, RNF125, RNF144A, RUNX1, RYR3, SAMD5, SBNO2, SCG3, SCUBE1, SDC3, SEC14L1, SEL1L3, SEMA7A, SERINC2, SFI1, SH2D4A, SH3BGR, SIK1, SKAP2, SLC11A2, SLC16A6, SLC1A1, SLC22A5, SLC23A2, SLC24A4, SLC25A15, SLC26A1, SLC26A7, SLC34A2, SLC35H1, SLC36A1, SLC38A1, SLC43A3, SLC4A4, SLC6A14, SLC6A6, SLC6A8, SLCO3A1, SLITRK6, SNAI1, SNAP25, SNAP91, SOCS5, SOCS7, SOD2, SOD3, SORCS2, SORD, SPARCL1, ST3GAL6, STAT3, STIM2, STS, SULF2, SYNGR1, SYNJ1, SYNM, TAFA5, TBC1D30, TEC, TFRC, THRB, TIFA, TIPE3, TLN2, TM7SF2, TMBIM1, TMEM132A, TMEM178A, TMEM245, TMOD1, TNFRSF1A, TNFSF11, TNFSF13, TNK2, TP53INP1, TRAK1, TRIM29, TRIM47, TTC9, UBE2L6, UBTD1, UNC5C, VAV3, VCAM1, VEGFA, VPS37B, VWF, WNT5A, XPR1, ZC3H8, ZDHHC13, ZNRF2
